Gene lists read by software from the paper's tables and supplementary files (Rummagene). Names were converted to human gene symbols, whatever the organism studied; row order is not kept.

Genes (17): EPG5 LAX1 FASN DSG1 FBN1 CFHR5 RAG2 IL1A SF3B1 NBPF15 MX1 PRKDC LIG1 RAG1 TUBB1 PTPRC UNC13D
Column: srep39710.nxml--Patient

Genes (7): NCF2 CHD7 TLR1 LRBA MASP2 TYK2 LRRC8A
Column: srep39710.nxml--Rare_variants_predicted_as_deleterious_in_genes_associated_with_immune_dysregulation

Paper: PMC5214528
